Paper: PMC3465532 (part 2 of 7)
Gene lists read by software from the paper's tables and supplementary files (Rummagene). Names were converted to human gene symbols, whatever the organism studied; row order is not kept.

Column: NIHMS393293-supplement-3.xls-LumA_amplifications-13q14_2; NIHMS393293-supplement-3.xls-LumA_deletions-13q14_2
Genes (176): ABCC4 ABHD13 AKAP11 ALG11 ANKRD10 ARGLU1 ARHGEF7 ARL11 ATP7B BIVM BORA CAB39L CARS2 CBY2 CCDC122 CCDC70 CDADC1 CKAP2 CLDN10 CLN5 CLYBL CNMD COG3 COL4A1 COL4A2 COMMD6 CPB2 CYSLTR2 DACH1 DAOA DCT DGKH DHRS12 DIAPH3 DIS3 DLEU7 DNAJC15 DNAJC3 DOCK9 DZIP1 EBPL EDNRB EFNB2 ELF1 ENOX1 EPSTI1 ERCC5 ERICH6B ESD FAM124A FAM216B FARP1 FBXL3 FGF14 FNDC3A FOXO1 GGACT GPALPP1 GPC5 GPC6 GPR18 GPR180 GPR183 GTF2F2 HNRNPA1L2 HS6ST3 HTR2A ING1 INTS6 IPO5 IRS2 ITGBL1 ITM2B KBTBD6 KBTBD7 KCNRG KCTD12 KCTD4 KLF12 KLF5 KLHL1 KPNA3 LACC1 LCP1 LIG4 LMO7 LPAR6 LRCH1 MBNL2 MED4 METTL21C MLNR MRPS31 MTRF1 MYCBP2 MYO16 MZT1 NAA16 NALCN NALF1 NAXD NDFIP2 NEK3 NEK5 NUDT15 NUFIP1 OBI1 OLFM4 OXGR1 PCCA PCDH17 PCDH20 PCDH8 PCDH9 PHF11 PIBF1 POGLUT2 POU4F1 PRR20B PRR20C PRR20D RAB20 RAP2A RB1 RBM26 RCBTB1 RCBTB2 RGCC RNASEH2B RNF113B RUBCNL SCEL SERP2 SERPINE3 SETDB2 SIAH3 SLAIN1 SLC10A2 SLC15A1 SLC25A15 SLC25A30 SLITRK1 SLITRK5 SLITRK6 SOX21 SPRY2 SPRYD7 ST13 STK24 SUCLA2 SUGT1 TBC1D4 TDRD3 TEX29 TEX30 TGDS THSD1 TM9SF2 TMTC4 TNFSF11 TNFSF13B TPP2 TPT1 TRIM13 TSC22D1 UBAC2 UCHL3 UGGT2 UTP14C VPS36 VWA8 WBP4 WDFY2 ZC3H13 ZIC2 ZIC5

Column: NIHMS393293-supplement-3.xls-LumA_amplifications-8p23_3; NIHMS393293-supplement-3.xls-LumB_amplifications-8p23_3; NIHMS393293-supplement-3.xls-LumA_deletions-8p23_3; NIHMS393293-supplement-3.xls-LumB_deletions-8p23_3
Genes (11): ARHGEF10 CLN8 CSMD1 DLGAP2 ERICH1 FBXO25 KBTBD11 MYOM2 OR4F21 TDRP ZNF596

Column: NIHMS393293-supplement-3.xls-LumA_amplifications-3p21_31; NIHMS393293-supplement-3.xls-LumA_deletions-3p21_31
Genes (223): ABHD14A ABHD14B ABHD6 ACOX2 ACTR8 ACY1 ALAS1 ALS2CL AMIGO3 AMT APEH APPL1 ARF4 ARHGEF3 ARIH2 ASB14 ATRIP BAP1 BSN C3orf18 C3orf62 CACNA1D CACNA2D2 CACNA2D3 CADPS CAMKV CAMP CCDC12 CCDC51 CCDC66 CCDC71 CCR1 CCR2 CCR3 CCR5 CCR9 CCRL2 CDC25A CDCP1 CDHR4 CELSR3 CEP15 CFAP20DC CHDH CISH CLEC3B COL7A1 CRIPTO CSPG5 CXCR6 CYB561D2 DAG1 DALRD3 DCAF1 DCP1A DENND6A DHX30 DNAH1 DNAH12 DNASE1L3 DOCK3 DUSP7 ELP6 ERC2 EXOSC7 FAM107A FAM3D FBXW12 FEZF2 FHIT FLNB FYCO1 GLT8D1 GLYCTK GMPPB GNAI2 GNAT1 GNL3 GPR62 GPX1 GRM2 HEMK1 HESX1 HYAL1 HYAL2 HYAL3 IFRD2 IHO1 IL17RB IL17RD IMPDH2 INKA1 IP6K1 IP6K2 IQCF1 IQCF2 IQCF3 IQCF5 IQCF6 ITIH1 ITIH3 ITIH4 KCTD6 KIAA1143 KIF15 KIF9 KLHDC8B KLHL18 LAMB2 LARS2 LIMD1 LRRC2 LRTM1 LSMEM2 LTF LZTFL1 MANF MAP4 MAPKAPK3 MON1A MST1 MST1R MUSTN1 MYL3 NBEAL2 NCKIPSD NDUFAF3 NEK4 NICN1 NISCH NME6 NPRL2 NT5DC2 P4HTM PARP3 PBRM1 PCBP4 PDE12 PDHB PFKFB4 PHF7 PLXNB1 POC1A PPM1M PRKAR2A PRKCD PRSS50 PTH1R PTPN23 PTPRG PXK QRICH1 RAD54L2 RASSF1 RBM15B RBM5 RBM6 RFT1 RHOA RNF123 RPL29 RPP14 RRP9 RTP3 SACM1L SCAP SELENOK SEMA3B SEMA3F SEMA3G SETD2 SFMBT1 SHISA5 SLC25A20 SLC26A6 SLC38A3 SLC6A20 SLMAP SMARCC1 SPATA12 SPCS1 SPINK8 STAB1 STIMATE SYNPR TASOR TCAIM TCTA TEX264 TGM4 TKT TLR9 TMA7 TMEM115 TMEM158 TMEM42 TMEM89 TMIE TNNC1 TOPAZ1 TRAIP TREX1 TUSC2 TWF2 UBA7 UCN2 UQCRC1 USP19 USP4 WDR6 WDR82 WNT5A XCR1 ZDHHC3 ZKSCAN7 ZMYND10 ZNF197 ZNF35 ZNF445 ZNF501 ZNF502 ZNF589 ZNF660

Column: NIHMS393293-supplement-3.xls-LumA_amplifications-17q12; NIHMS393293-supplement-3.xls-LumA_deletions-17q12
Genes (325): AARSD1 AATF ACACA ACBD4 ACLY ADAM11 ADAP2 AOC2 AOC3 AP2B1 ARHGAP23 ARHGAP27 ARL17B ARL4D ARL5C ASB16 ASIC2 ATAD5 ATP6V0A1 ATXN7L3 BECN1 BLMH BRCA1 C17orf75 C17orf78 C1QL1 CACNB1 CASC3 CAVIN1 CCDC43 CCL1 CCL11 CCL13 CCL14 CCL15 CCL16 CCL18 CCL2 CCL23 CCL3 CCL4 CCL5 CCL7 CCL8 CCR10 CCR7 CCT6B CD300LG CDC27 CDC6 CDK12 CDK5R1 CFAP97D1 CISD3 CNP CNTD1 CNTNAP1 COA3 COASY COPRS CORO6 CPD CRHR1 CRLF3 CSF3 CWC25 DBF4B DCAKD DDX52 DHRS11 DHX58 DHX8 DNAAF19 DNAJC7 DUSP14 DUSP3 EFCAB13 EFCAB5 EFTUD2 EIF1 EPOP ERBB2 ETV4 EVI2A EVI2B EZH1 FAM171A2 FBXL20 FBXO47 FKBP10 FMNL1 FNDC8 FZD2 G6PC1 G6PC3 GAS2L2 GAST GFAP GGNBP2 GHDC GJC1 GJD3 GOSR1 GOSR2 GPATCH8 GPR179 GRB7 GRN GSDMA GSDMB HAP1 HCRT HDAC5 HEATR9 HEXIM1 HEXIM2 HIGD1B HNF1B HROB HSD17B1 HSPB9 IFI35 IGFBP4 IKZF3 ITGA2B ITGB3 JUP KANSL1 KAT2A KCNH4 KIF18B KLHL10 KLHL11 KRT10 KRT12 KRT13 KRT14 KRT15 KRT16 KRT17 KRT19 KRT20 KRT222 KRT23 KRT24 KRT25 KRT26 KRT27 KRT28 KRT31 KRT32 KRT33A KRT33B KRT34 KRT35 KRT36 KRT37 KRT38 KRT39 KRT40 KRT9 KRTAP1-1 KRTAP1-3 KRTAP1-5 KRTAP17-1 KRTAP2-1 KRTAP2-2 KRTAP2-4 KRTAP3-1 KRTAP3-2 KRTAP3-3 KRTAP4-1 KRTAP4-11 KRTAP4-12 KRTAP4-2 KRTAP4-3 KRTAP4-4 KRTAP4-5 KRTAP4-7 KRTAP4-8 KRTAP4-9 KRTAP9-2 KRTAP9-4 KRTAP9-8 KRTAP9-9 LASP1 LHX1 LIG3 LRRC37A LRRC37A2 LRRC37B LSM12 LYZL6 MAP3K14 MAPT MED1 MED24 MEIOC MEOX1 MIEN1 MLLT6 MLX MMP28 MPP2 MPP3 MRM1 MRPL45 MSL1 MYL4 MYO19 MYO1D NAGLU NAGS NBR1 NEUROD2 NF1 NKIRAS2 NLE1 NMT1 NPEPPS NR1D1 NSF NSRP1 NT5C3B ODAD4 OMG ORMDL3 P3H4 PCGF2 PEX12 PGAP3 PGBDF PIGW PIP4K2B PLCD3 PLEKHH3 PLEKHM1 PLXDC1 PNMT PPP1R1B PPY PSMB3 PSMC3IP PSMD11 PSMD3 PSME3 PYY RAB11FIP4 RAB5C RAD51D RAMP2 RAPGEFL1 RARA RASL10B RDM1 RETREG3 RFFL RHBDL3 RHOT1 RND2 RNF135 RPL19 RPL23 RPL27 RPRML RUNDC1 RUNDC3A SLC25A39 SLC4A1 SLC6A4 SLFN11 SLFN12 SLFN12L SLFN13 SLFN14 SLFN5 SMARCE1 SOCS7 SOST SPACA3 SPATA32 SPMAP1 SPPL2C SRCIN1 SSH2 STAC2 STARD3 STAT3 STAT5A STAT5B STH SUZ12 SYNRG TADA2A TAF15 TBC1D3B TBC1D3C TBC1D3G TBC1D3H TCAP TEFM THRA TMEM101 TMEM106A TMEM132E TMEM98 TMIGD1 TMUB2 TNS4 TOP2A TUBG1 TUBG2 UBTF UNC45B UTP6 VAT1 VPS25 WIPF2 WNK4 WNT3 WNT9B ZNF207 ZNF830 ZNHIT3 ZPBP2

Column: NIHMS393293-supplement-3.xls-LumA_amplifications-1p36_11; NIHMS393293-supplement-3.xls-LumA_deletions-1p36_11
Genes (370): AADACL3 AADACL4 ACAP3 ACOT7 ACTL8 ACTRT2 AGMAT AGRN AGTRAP AHDC1 AJAP1 AKR7A2 AKR7A3 AKR7L ALDH4A1 ALPL ANGPTL7 ARHGEF10L ARHGEF16 ARHGEF19 ARID1A ASAP3 ATAD3A ATAD3B ATAD3C ATP13A2 ATP5IF1 AUNIP AURKAIP1 B3GALT6 C1QA C1QB C1QC C1QTNF12 C1orf159 C1orf174 CA6 CALML6 CAMK2N1 CAMTA1 CAPZB CASP9 CASZ1 CATSPER4 CCDC27 CCNL2 CD164L2 CD52 CDA CDC42 CDK11A CDK11B CELA2A CELA2B CELA3A CELA3B CEP104 CEP85 CFAP107 CFAP74 CHD5 CIROZ CLCN6 CLCNKA CLCNKB CLIC4 CLSTN1 CNKSR1 CNR2 CORT CPLANE2 CPTP CROCC CRYBG2 CTNNBIP1 CTRC DDI2 DDOST DFFA DFFB DHDDS DHRS3 DISP3 DNAJC11 DNAJC16 DNAJC8 DRAXIN DVL1 E2F2 ECE1 EFHD2 EIF4G3 ELOA EMC1 ENO1 EPB41 EPHA2 EPHA8 EPHB2 ERRFI1 ESPN EXOSC10 EXTL1 EYA3 FAAP20 FAM110D FAM131C FAM43B FAM76A FBLIM1 FBXO2 FBXO42 FBXO44 FBXO6 FCN3 FGR FHAD1 FUCA1 GABRD GALE GMEB1 GNB1 GPATCH3 GPN2 GPR153 GPR157 GPR3 GRHL3 H6PD HES2 HES3 HES4 HES5 HMGCL HMGN2 HNRNPCL1 HNRNPR HP1BP3 HSPB7 HSPG2 HTR1D HTR6 ICMT ID3 IFFO2 IFI6 IFNLR1 IGSF21 IL22RA1 INTS11 ISG15 KAZN KCNAB2 KDF1 KDM1A KIAA2013 KIF17 KIF1B KLHDC7A KLHL17 KLHL21 LDLRAD2 LDLRAP1 LIN28A LRRC47 LUZP1 LYPLA2 LZIC MACO1 MAD2L2 MAN1C1 MAP3K6 MASP2 MED18 MEGF6 MFAP2 MFN2 MIB2 MICOS10 MIIP MMEL1 MMP23B MORN1 MRPL20 MRTO4 MTFR1L MTHFR MTOR MUL1 MXRA8 MYOM3 NADK NBL1 NBPF1 NBPF3 NCMAP NECAP2 NIPAL3 NMNAT1 NOC2L NOL9 NPHP4 NPPA NPPB NR0B2 NUDC OPRD1 OR4F5 OTUD3 PADI1 PADI2 PADI3 PADI4 PADI6 PAFAH2 PANK4 PAQR7 PARK7 PAX7 PDIK1L PDPN PER3 PERM1 PEX10 PEX14 PGD PHACTR4 PHF13 PIGV PIK3CD PINK1 PITHD1 PLA2G2A PLA2G2C PLA2G2D PLA2G2E PLA2G2F PLA2G5 PLCH2 PLEKHG5 PLEKHM2 PLEKHN1 PLOD1 PNRC2 PPP1R8 PRAMEF1 PRAMEF10 PRAMEF11 PRAMEF12 PRAMEF13 PRAMEF17 PRAMEF2 PRAMEF22 PRAMEF4 PRAMEF6 PRDM16 PRDM2 PRKCZ PRXL2B PTAFR PUSL1 RAB42 RAP1GAP RBP7 RCAN3 RCC1 RCC2 RER1 RERE RHCE RHD RNF186 RNF207 RPA2 RPL11 RPL22 RPS6KA1 RSRP1 RUNX3 SAMD11 SCNN1D SDF4 SDHB SELENON SESN2 SFN SH2D5 SH3BGRL3 SKI SLC25A33 SLC25A34 SLC2A5 SLC2A7 SLC30A2 SLC45A1 SLC66A1 SLC9A1 SMPDL3B SPATA21 SPEN SPSB1 SRARP SRM SRRM1 SRSF10 SSU72 STMN1 STPG1 STX12 SYF2 SYTL1 SZRD1 TAF12 TARDBP TAS1R1 TAS1R2 TAS1R3 TCEA3 TENT5B THAP3 THEMIS2 TMCO4 TMEM200B TMEM201 TMEM222 TMEM240 TMEM278 TMEM50A TMEM51 TMEM52 TMEM82 TNFRSF14 TNFRSF18 TNFRSF1B TNFRSF25 TNFRSF4 TNFRSF8 TNFRSF9 TP73 TPRG1L TRIM63 TRNAU1AP TRNP1 TTLL10 UBE2J2 UBE4B UBIAD1 UBR4 UBXN10 UBXN11 UQCRHL USP48 UTS2 VAMP3 VPS13D VWA1 VWA5B1 WASF2 WDTC1 WNT4 WRAP73 XKR8 YTHDF2 ZBTB17 ZBTB40 ZBTB48 ZDHHC18 ZNF436 ZNF593 ZNF683

Column: NIHMS393293-supplement-3.xls-LumA_amplifications-14q24_3; NIHMS393293-supplement-3.xls-LumA_deletions-14q24_3
Genes (124): ABCD4 ACOT1 ACOT2 ACOT4 ACOT6 ACTN1 ACYP1 ADAM20 ADAM21 ADCK1 AHSA1 ALDH6A1 ALKBH1 ANGEL1 AREL1 ARG2 ATP6V1D BATF BBOF1 CCDC177 CCDC196 CEP128 CIPC COQ6 COX16 DCAF4 DCAF5 DIO2 DLST DNAL1 DPF3 EIF2B2 EIF2S1 ENTPD5 ERG28 ERH ESRRB EXD2 FAM161B FCF1 FLRT2 FLVCR2 FOS GALC GALNT16 GARIN2 GPATCH2L GPHN GSTZ1 GTF2A1 HEATR4 IFT43 IRF2BPL ISCA2 ISM2 JDP2 LIN52 LRRC74A LTBP2 MAP3K9 MED6 MIDEAS MLH3 NEK9 NGB NOXRED1 NPC2 NRXN3 NUMB PALS1 PAPLN PCNX1 PGF PIGH PLEK2 PLEKHD1 PLEKHH1 PNMA1 POMT2 PROX2 PSEN1 PTGR2 RAD51B RBM25 RDH11 RDH12 RGS6 RIOX1 RPS6KL1 SAMD15 SEL1L SIPA1L1 SLC10A1 SLC39A9 SLC8A3 SLIRP SMOC1 SNW1 SPTLC2 SRSF5 STON2 SUSD6 SYNDIG1L SYNJ2BP TGFB3 TMED10 TMED8 TMEM229B TMEM63C TSHR TTC9 TTLL5 VASH1 VIPAS39 VRTN VSX2 VTI1B YLPM1 ZC2HC1C ZDHHC22 ZFP36L1 ZFYVE1 ZFYVE26 ZNF410

Column: NIHMS393293-supplement-3.xls-LumA_amplifications-6q14_3; NIHMS393293-supplement-3.xls-LumA_deletions-6q14_3
Genes (91): AKIRIN2 ANKRD6 ASCC3 ATG5 BACH2 BCKDHB C6orf163 CASP8AP2 CCNC CD109 CDC50A CEP162 CFAP206 CGA CNR1 COL12A1 COQ3 COX7A2 CYB5R4 DOP1A ELOVL4 EPHA7 FAXC FBXL4 FHL5 FILIP1 FUT9 GABRR1 GABRR2 GJA10 GJB7 GPR63 GRIK2 HACE1 HMGN3 HTR1B HTR1E IBTK IMPG1 IRAK1BP1 KLHL32 LCA5 LIN28B LYRM2 MANEA MAP3K7 MCHR2 MDN1 ME1 MMS22L MRAP2 MYO6 NDUFAF4 NT5E ORC3 PGM3 PHIP PM20D2 PNISR PNRC1 POPDC1 POPDC3 POU3F2 PRDM1 PRDM13 PREP PRSS35 RARS2 RIPPLY2 RNGTT RRAGD RWDD2A SENP6 SH3BGRL2 SIM1 SLC35A1 SMIM8 SNAP91 SNX14 SPACA1 SRSF12 SYNCRIP TBX18 TENT5A TPBG TTK UBE2J1 UBE3D UFL1 USP45 ZNF292

Column: NIHMS393293-supplement-3.xls-LumA_amplifications-19p13_3; NIHMS393293-supplement-3.xls-LumA_deletions-19p13_3
Genes (28): ABHD17A ADAMTSL5 ADAT3 APC2 ATP5F1D ATP8B3 C19orf25 CBARP CIRBP DAZAP1 EFNA2 FAM174C GAMT KLF16 MBD3 MEX3D MIDN NDUFS7 ONECUT3 PCSK4 PLK5 REEP6 REXO1 RPS15 SCAMP4 STK11 TCF3 UQCR11

Column: NIHMS393293-supplement-3.xls-LumA_amplifications-1p21_3; NIHMS393293-supplement-3.xls-LumA_deletions-1p21_3
Genes (220): ABCA4 ABCD3 ADORA3 AGL AHCYL1 AKNAD1 ALG14 ALX3 AMIGO1 AMPD1 AMPD2 AMY2A AMY2B AP4B1 ARHGAP29 ATP1A1 ATP5PB ATXN7L2 BARHL2 BCAR3 BCAS2 BCL10 BCL2L15 BRDT BTBD8 C1orf146 C1orf162 C1orf52 CAPZA1 CASQ2 CCDC18 CCN1 CD101 CD2 CD53 CD58 CDC14A CDC7 CELSR2 CEPT1 CFAP276 CHI3L2 CHIA CIMAP3 CLCA1 CLCA2 CLCA4 CLCC1 CNN3 COL11A1 COL24A1 CSDE1 CSF1 CTBS CTTNBP2NL CYB561D1 DBT DCLRE1B DDAH1 DDX20 DENND2C DENND2D DIPK1A DNAI3 DNASE2B DNTTIP2 DPH5 DPYD DR1 DRAM2 EEIG2 ELAPOR1 EPHX4 EPS8L3 EVI5 EXTL2 F3 FNBP1L FNDC7 FRRS1 GBP1 GBP2 GBP3 GBP4 GBP5 GBP6 GBP7 GCLM GDAP2 GFI1 GLMN GNAI3 GNAT2 GNG5 GPR61 GPR88 GPSM2 GSTM1 GSTM2 GSTM3 GSTM4 GSTM5 GTF2B HENMT1 HFM1 HIPK1 HS2ST1 IGSF3 INKA2 KCNA10 KCNA2 KCNA3 KCNC4 KCND3 KYAT3 LAMTOR5 LMO4 LPAR3 LRIF1 LRIG2 LRRC39 LRRC8B LRRC8C LRRC8D MAB21L3 MAGI3 MAN1A2 MCOLN2 MCOLN3 MOV10 MTF2 MYBPHL NBPF4 NBPF6 NGF NHLH2 NRAS NTNG1 ODF2L OLFM3 OLFML3 OVGP1 PALMD PHTF1 PKN2 PLPPR4 PLPPR5 PPM1J PRKACB PRMT6 PROK1 PRPF38B PSMA5 PSRC1 PTBP2 PTGFRN PTPN22 RAP1A RBM15 RBMXL1 RHOC RNPC3 RPAP2 RPF1 RPL5 RSBN1 RTCA RWDD3 S1PR1 SAMD13 SASS6 SH3GLB1 SIKE1 SLC16A1 SLC16A4 SLC22A15 SLC25A24 SLC30A7 SLC35A3 SLC44A3 SLC6A17 SLC71A1 SNX7 SORT1 SPAG17 SPATA1 SSX2IP ST7L STRIP1 STXBP3 SYCP1 SYDE2 SYPL2 SYT6 TAF13 TAFA3 TBX15 TENT5C TGFBR3 TLCD4 TMED5 TMEM167B TRIM33 TRIM45 TRMT13 TSHB TSPAN2 TTF2 UBL4B VANGL1 VAV3 VCAM1 VTCN1 WDR3 WDR47 WDR77 WNT2B ZNF326 ZNF644 ZNHIT6

Column: NIHMS393293-supplement-3.xls-LumA_amplifications-15q11_2; NIHMS393293-supplement-3.xls-LumA_deletions-15q11_2
Genes (426): AAGAB ABHD17C ACSBG1 ACTC1 ADAM10 ADAMTS7 ADPGK AFG2B ALDH1A2 ANKDD1A ANKRD34C ANP32A ANXA2 AP4E1 APBA2 APH1B AQP9 AQR ARHGAP11A ARHGAP11B ARID3B ARIH1 ARNT2 ARPP19 ATOSA ATP10A ATP8B4 AVEN B2M BAHD1 BBS4 BCL2A1 BCL2L10 BLOC1S6 BMF BNIP2 BUB1B C15orf61 C15orf62 C2CD4A C2CD4B CA12 CALML4 CAPN3 CATSPER2 CCDC32 CCDC33 CCDC9B CCNB2 CCNDBP1 CCPG1 CD276 CDAN1 CDIN1 CELF6 CEMIP CEP152 CFAP161 CGNL1 CHAC1 CHRFAM7A CHRM5 CHRNA3 CHRNA5 CHRNA7 CHRNB4 CHST14 CIAO2A CIB2 CILP CIMAP1C CKMT1A CKMT1B CLK3 CLN6 CLPX COMMD4 COPS2 CORO2B COX5A COXFA4L3 CPLX3 CRABP1 CSK CSNK1G1 CSPG4 CTDSPL2 CTSH CTXN2 CYFIP1 CYP11A1 CYP19A1 CYP1A1 CYP1A2 DAPK2 DENND4A DIS3L DISP2 DLL4 DMXL2 DNAAF4 DNAJA4 DNAJC17 DPH6 DPP8 DTWD1 DUOX1 DUOX2 DUOXA1 DUOXA2 DUT EDC3 EHD4 EID1 EIF2AK4 EIF3J ELL3 EMC4 EMC7 ENTREP2 EPB42 ETFA EXD1 FAH FAM219B FAM227B FAM81A FAN1 FBN1 FBXL22 FBXO22 FEM1B FGF7 FMN1 FOXB1 FRMD5 FSIP1 GABPB1 GABRA5 GABRB3 GABRG3 GALK2 GANC GATM GCHFR GCNT3 GCOM1 GJD2 GLCE GLDN GNB5 GOLGA6A GOLGA6B GOLGA6C GOLGA6D GOLGA6L1 GOLGA6L6 GOLGA8A GOLGA8B GOLM2 GPR176 GRAMD2A GREM1 GTF2A2 HACD3 HAUS2 HCN4 HDC HERC1 HERC2 HEXA HIGD2B HMG20A HYKK HYPK ICE2 IDH3A IGDCC3 IGDCC4 IMP3 INO80 INSYN1 INTS14 IQCH IREB2 ISL2 ISLR ISLR2 ITGA11 ITPKA IVD JMJD7-PLA2G4B KATNBL1 KBTBD13 KIF23 KLF13 KNL1 KNSTRN LACTB LARP6 LCMT2 LCTL LDHAL6B LEO1 LINGO1 LIPC LMAN1L LOXL1 LPCAT4 LRRC49 LRRC57 LTK LYSMD2 MAGEL2 MAN2C1 MAP1A MAP2K1 MAP2K5 MAPDA MAPK6 MAPKBP1 MEGF11 MEIS2 MESD MFAP1 MGA MINAR1 MINDY2 MKRN3 MNS1 MORF4L1 MPI MTFMT MTHFS MTMR10 MYEF2 MYO1E MYO5A MYO5C MYO9A NDN NDUFAF1 NEDD4 NEIL1 NEO1 NIPA1 NIPA2 NOP10 NOX5 NPAP1 NPTN NR2E3 NRG4 NSMCE3 NUSAP1 NUTM1 OAZ2 OCA2 OIP5 ONECUT1 OR4M2 OR4N4 OTUD7A PAK6 PAQR5 PARP16 PARP6 PATL2 PCLAF PDCD7 PDIA3 PEAK1 PGBD4 PHGR1 PIAS1 PIF1 PIGB PKM PLA2G4D PLA2G4E PLA2G4F PLCB2 PLEKHO2 PML PPCDC PPIB PPIP5K1 PPP1R14D PRMT2IP PRTG PSMA4 PSTPIP1 PTPN9 PYGO1 RAB11A RAB27A RAB8B RAD51 RASGRF1 RASGRP1 RASL12 RBPMS2 RCN2 REC114 RFX7 RHOV RMDN3 RNF111 RORA RPAP1 RPL4 RPLP1 RPP25 RPS27L RPUSD2 RSL24D1 RTF1 RYR3 SCAMP2 SCAMP5 SCAPER SCG3 SCG5 SECISBP2L SEMA6D SEMA7A SENP8 SERF2 SERINC4 SH2D7 SHC4 SHF SIN3A SKIC8 SKOR1 SLC12A1 SLC12A6 SLC24A1 SLC24A5 SLC27A2 SLC28A2 SLC30A4 SLC51B SLTM SMAD3 SMAD6 SNAP23 SNAPC5 SNRPN SNUPN SNURF SNX1 SNX22 SNX33 SORD SPESP1 SPG11 SPG21 SPINT1 SPPL2A SPRED1 SPTBN5 SQOR SRP14 STOML1 STRA6 STRC TBC1D21 TBC1D2B TCF12 TERB2 TEX9 TGM5 TGM7 THAP10 THBS1 THSD4 TIPE3 TIPIN TJP1 TLE3 TLN2 TLNRD1 TMCO5A TMED3 TMEM202 TMEM266 TMEM62 TMEM87A TMOD2 TMOD3 TP53BP1 TPM1 TRIM69 TRIP4 TRPM1 TRPM7 TSLIG3B TSPAN3 TTBK2 TUBGCP4 TUBGCP5 TYRO3 UACA UBE2Q2 UBE3A UBL7 UBR1 ULK3 UNC13C USP3 USP50 USP8 VPS13C VPS18 VPS39 WDR72 WDR76 ZFAND6 ZFYVE19 ZNF106 ZNF280D ZNF609 ZNF770 ZSCAN29 ZWILCH

Column: NIHMS393293-supplement-3.xls-LumA_amplifications-11q13_1; NIHMS393293-supplement-3.xls-LumA_deletions-11q13_1
Genes (287): AHNAK APLNR ARL2 ASRGL1 ATG2A ATL3 B3GAT3 BAD BATF2 BEST1 BSCL2 BTBD18 CAPN1 CATSPERZ CCDC85B CCDC86 CCDC88B CD5 CD6 CDC42BPG CDC42EP2 CDCA5 CFL1 CHRM1 CLP1 CNOT12 CNTF COX8A CPSF7 CSKMT CTNND1 CTSW CYB561A3 DAGLA DDB1 DNAJC4 DPF2 DTX4 EEF1G EFEMP2 EHBP1L1 EHD1 EML3 ESRRA FADS1 FADS2 FADS3 FAM111A FAM111B FAM89B FAU FEN1 FERMT3 FIBP FKBP2 FLRT1 FOSL1 FRMD8 FTH1 GANAB GLYAT GLYATL1 GLYATL2 GNG3 GPHA2 GPR137 HNRNPUL2 INCENP INTS5 KAT5 KCNK4 KCNK7 LGALS12 LPXN LRRC10B LRRC55 LRRN4CL LTBP3 MACROD1 MAJIN MAP3K11 MAP4K2 MARK2 MED19 MEN1 MPEG1 MRPL16 MRPL49 MS4A1 MS4A10 MS4A12 MS4A13 MS4A14 MS4A15 MS4A2 MS4A3 MS4A4A MS4A5 MS4A6A MS4A6E MS4A7 MS4A8 MTA2 MUS81 MYRF NAA40 NAALADL1 NRXN2 NUDT22 NXF1 OOSP2 OR10AG1 OR10Q1 OR10V1 OR10W1 OR1S1 OR1S2 OR4A15 OR4A16 OR4A5 OR4C11 OR4C12 OR4C15 OR4C16 OR4C46 OR4C6 OR4D10 OR4D11 OR4D6 OR4D9 OR4P4 OR4S2 OR5A1 OR5A2 OR5AK2 OR5AN1 OR5AP2 OR5AR1 OR5AS1 OR5B12 OR5B17 OR5B2 OR5B21 OR5B3 OR5D13 OR5D14 OR5D16 OR5D18 OR5F1 OR5I1 OR5J2 OR5L1 OR5L2 OR5M1 OR5M10 OR5M11 OR5M3 OR5M8 OR5M9 OR5T1 OR5T2 OR5T3 OR5W2 OR6Q1 OR8H1 OR8H2 OR8H3 OR8I2 OR8J1 OR8J3 OR8K1 OR8K3 OR8K5 OR8U1 OR8U3 OR9G4 OR9G9 OR9I1 OR9Q1 OR9Q2 OSBP OTUB1 OVOL1 P2RX3 PATL1 PCNX3 PGA3 PGA4 PGA5 PLAAT2 PLAAT3 PLAAT4 PLAAT5 PLCB3 POLA2 POLR2G PPP1R14B PPP2R5B PRDX5 PRG2 PRG3 PRPF19 PTGDR2 PYGM RAB3IL1 RASGRP2 RCOR2 RELA RNASEH2C ROM1 RPS6KA4 RTN3 RTN4RL2 SAC3D1 SAXO4 SCGB1A1 SCGB1D1 SCGB1D2 SCGB1D4 SCGB2A1 SCGB2A2 SCYL1 SDHAF2 SELENOH SERPING1 SF1 SIPA1 SLC15A3 SLC22A10 SLC22A11 SLC22A12 SLC22A24 SLC22A25 SLC22A6 SLC22A8 SLC22A9 SLC25A45 SLC3A2 SLC43A1 SLC43A3 SMTNL1 SNX15 SNX32 SPDYC SPINDOC SSRP1 STIP1 STX3 STX5 SYT7 SYVN1 TAF6L TCN1 TIGD3 TIMM10 TKFC TM7SF2 TMEM109 TMEM132A TMEM138 TMEM179B TMEM216 TMEM223 TMEM258 TMX2 TRIM48 TRIM51 TRMT112 TRPT1 TTC9C TUT1 UBE2L6 UBXN1 UQCC3 VEGFB VPS37C VWCE WDR74 YPEL4 ZBTB3 ZDHHC5 ZFP91 ZFPL1 ZFTA ZNHIT2 ZNRD2 ZP1

Column: NIHMS393293-supplement-3.xls-LumA_amplifications-11p15_5; NIHMS393293-supplement-3.xls-LumA_deletions-11p15_5
Genes (617): ABCC8 ABTB2 ACCS ACCSL ACP2 ADM AGBL2 AHNAK AKIP1 ALKBH3 ALX4 AMBRA1 AMPD3 ANO3 ANO5 ANO9 AP2A2 APBB1 API5 APIP APLNR ARFGAP2 ARFIP2 ARHGAP1 ARL14EP ART1 ART5 ASCL2 ASCL3 ASRGL1 ATG13 B3GAT3 B4GALNT4 BBOX1 BDNF BEST1 BET1L BMAL1 BRSK2 BSCL2 BTBD10 BTBD18 C11orf16 C11orf21 C11orf42 C11orf58 C1QTNF4 CALCA CALCB CAPRIN1 CARS1 CAT CAVIN3 CCDC34 CCDC73 CCDC86 CCKBR CD151 CD44 CD5 CD59 CD6 CD81 CD82 CDHR5 CDKN1C CELF1 CEND1 CHID1 CHRM1 CHRM4 CHRNA10 CHST1 CIMAP1A CKAP5 CLP1 CNGA4 CNOT12 CNTF COMMD9 COPB1 CPSF7 CRACR2B CREB3L1 CRY2 CSKMT CSNK2A3 CSRP3 CSTF3 CSTPP1 CTNND1 CTR9 CTSD CYB561A3 CYB5R2 CYP2R1 DAGLA DBX1 DCDC1 DCHS1 DDB1 DDB2 DEAF1 DENND2B DENND5A DEPDC7 DGKZ DKK3 DNAJC24 DNHD1 DRD4 DTX4 DUSP8 E2F8 EEF1G EHF EIF3F EIF3M EIF4G2 ELF5 ELP4 EML3 EPS8L2 EXT2 F2 FADS1 FADS2 FADS3 FAM111A FAM111B FAM180B FANCF FAR1 FBXO3 FEN1 FHIP1B FIBIN FJX1 FNBP4 FOLH1 FREY1 FSHB FTH1 GALNT18 GANAB GAS2 GATD1 GLYAT GLYATL1 GLYATL2 GNG3 GTF2H1 HARBI1 HBB HBD HBE1 HBG1 HBG2 HIPK3 HNRNPUL2 HPS5 HPX HRAS HSD17B12 HTATIP2 IFITM1 IFITM2 IFITM3 IFITM5 IFTAP IGF2 IGSF22 ILK IMMP1L INCENP INS INS-IGF2 INSC INTS5 IPO7 IRAG1 IRF7 KBTBD4 KCNA4 KCNC1 KCNJ11 KCNQ1 KIAA1549L KIF18A KRTAP5-1 KRTAP5-2 KRTAP5-3 KRTAP5-4 KRTAP5-5 KRTAP5-6 LARGE2 LDHA LDHAL6A LDHC LDLRAD3 LGALS12 LGR4 LIN7C LMNTD2 LMO1 LMO2 LPXN LRP4 LRRC10B LRRC4C LRRC55 LRRC56 LRRN4CL LSP1 LUZP2 LYVE1 MADD MAPK8IP1 MDK MED19 METTL15 MICAL2 MMP26 MOB2 MPEG1 MPPED2 MRGPRE MRGPRG MRGPRX1 MRGPRX2 MRGPRX3 MRGPRX4 MRPL16 MRPL17 MRPL23 MS4A1 MS4A10 MS4A12 MS4A13 MS4A14 MS4A15 MS4A2 MS4A3 MS4A4A MS4A5 MS4A6A MS4A6E MS4A7 MS4A8 MTA2 MTCH2 MUC15 MUC2 MUC5B MUC6 MYBPC3 MYOD1 MYRF NAP1L4 NAT10 NAV2 NCR3LG1 NDUFS3 NELL1 NLRP10 NLRP14 NLRP6 NR1H3 NRIP3 NUCB2 NUP160 NUP98 NXF1 OLFML1 OOSP2 OR10A2 OR10A3 OR10A4 OR10A5 OR10A6 OR10AG1 OR10Q1 OR10V1 OR10W1 OR1S1 OR1S2 OR2AG1 OR2AG2 OR2D2 OR2D3 OR4A15 OR4A16 OR4A47 OR4A5 OR4B1 OR4C11 OR4C12 OR4C13 OR4C15 OR4C16 OR4C3 OR4C45 OR4C46 OR4C6 OR4D10 OR4D11 OR4D6 OR4D9 OR4P4 OR4S1 OR4S2 OR4X1 OR4X2 OR51A2 OR51A4 OR51A7 OR51B2 OR51B4 OR51B5 OR51B6 OR51D1 OR51E1 OR51E2 OR51F1 OR51F2 OR51G1 OR51G2 OR51I1 OR51I2 OR51L1 OR51M1 OR51Q1 OR51S1 OR51T1 OR51V1 OR52A1 OR52A5 OR52B2 OR52B4 OR52B6 OR52D1 OR52E2 OR52E4 OR52E6 OR52E8 OR52H1 OR52I1 OR52I2 OR52J3 OR52K1 OR52K2 OR52L1 OR52M1 OR52N1 OR52N2 OR52N4 OR52N5 OR52R1 OR52W1 OR56A1 OR56A3 OR56A4 OR56A5 OR56B1 OR56B4 OR5A1 OR5A2 OR5AK2 OR5AN1 OR5AP2 OR5AR1 OR5AS1 OR5B12 OR5B17 OR5B2 OR5B21 OR5B3 OR5D13 OR5D14 OR5D16 OR5D18 OR5F1 OR5I1 OR5J2 OR5L1 OR5L2 OR5M1 OR5M10 OR5M11 OR5M3 OR5M8 OR5M9 OR5P2 OR5P3 OR5T1 OR5T2 OR5T3 OR5W2 OR6A2 OR6Q1 OR8H1 OR8H2 OR8H3 OR8I2 OR8J1 OR8J3 OR8K1 OR8K3 OR8K5 OR8U1 OR8U3 OR9G4 OR9G9 OR9I1 OR9Q1 OR9Q2 OSBP OSBPL5 OVCH2 P2RX3 PACSIN3 PAMR1 PARVA PATL1 PAX6 PDE3B PDHX PEX16 PGA3 PGA4 PGA5 PGAP2 PGGHG PHF21A PHLDA2 PHRF1 PIDD1 PIK3C2A PKP3 PLAAT2 PLAAT4 PLAAT5 PLEKHA7 PNPLA2 POLR2G POLR2L PPFIBP2 PRDM11 PRG2 PRG3 PRMT3 PRPF19 PRR5L PRRG4 PSMA1 PSMC3 PSMD13 PTDSS2 PTGDR2 PTH PTPMT1 PTPN5 PTPRJ QSER1 RAB3IL1 RAG1 RAG2 RAPSN RASSF10 RASSF7 RBMXL2 RCN1 RHOG RIC3 RIC8A RNF141 RNH1 ROM1 RPL27A RPLP2 RPS13 RRAS2 RRM1 RRP8 RTN4RL2 SAA1 SAA2 SAA4 SAAL1 SAXO4 SBF2 SCGB1A1 SCGB1C1 SCGB1D1 SCGB1D2 SCGB1D4 SCGB2A1 SCGB2A2 SCT SCUBE2 SDHAF2 SELENOH SERGEF SERPING1 SIGIRR SIRT3 SLC15A3 SLC17A6 SLC1A2 SLC22A10 SLC22A24 SLC22A25 SLC22A6 SLC22A8 SLC22A9 SLC25A22 SLC35C1 SLC39A13 SLC3A2 SLC43A1 SLC43A3 SLC5A12 SLC67A1 SLC6A5 SMPD1 SMTNL1 SOX6 SPI1 SPON1 SPTY2D1 SSRP1 STIM1 STK33 STX3 STX5 SVIP SWAP70 SYT13 SYT7 SYT8 SYT9 TAF10 TAF6L TALDO1 TCN1 TCP11L1 TEAD1 TH TIMM10 TIMM10B TKFC TMEM109 TMEM132A TMEM138 TMEM179B TMEM216 TMEM223 TMEM258 TMEM41B TMEM80 TMEM86A TMEM9B TMX2 TNNI2 TNNT3 TOLLIP TP53I11 TPH1 TPP1 TRAF6 TRIM21 TRIM22 TRIM3 TRIM34 TRIM44 TRIM48 TRIM5 TRIM51 TRIM6 TRIM6-TRIM34 TRIM66 TRIM68 TRPM5 TSG101 TSPAN18 TSPAN32 TSPAN4 TSSC4 TTC17 TTC9C TUB TUT1 UBE2L6 UBQLN3 UBQLNL UBXN1 UEVLD UQCC3 USH1C USP47 VPS37C VWCE WDR74 WEE1 WT1 YPEL4 ZBED5 ZBTB3 ZDHHC13 ZDHHC5 ZFP91 ZNF143 ZNF195 ZNF214 ZNF215 ZNF408 ZP1

Column: NIHMS393293-supplement-3.xls-LumA_amplifications-16p11_2; NIHMS393293-supplement-3.xls-LumA_deletions-16p11_2
Genes (34): ABCC11 ABCC12 ADCY7 AKTIP BRD7 C16orf78 CBLN1 CHD9 CNEP1R1 CYLD DNAJA2 GPT2 HDIP1 HEATR3 ITFG1 KRABD5 LONP2 MYLK3 N4BP1 NETO2 NKD1 NOD2 ORC6 PHKB RBL2 SALL1 SHCBP1 SIAH1 SNX20 TENT4B TOX3 VPS35 ZNF267 ZNF423

Column: NIHMS393293-supplement-3.xls-LumA_amplifications-2q37_3; NIHMS393293-supplement-3.xls-LumA_deletions-2q37_3
Genes (134): ACKR3 AGAP1 AGFG1 AGXT ALPG ALPI ALPP ANKMY1 ANO7 AQP12A AQP12B ARL4C ARMC9 ASB1 ASB18 ATG16L1 ATG4B B3GNT7 BOK C2orf72 CAB39 CAPN10 CCL20 CHRND CHRNG COL4A3 COL4A4 COL6A3 COPS7B COPS8 COPS9 CUL3 D2HGDH DAW1 DGKD DIS3L2 DNER DOCK10 DRC11 DTYMK DUSP28 ECEL1 EFHD1 EIF4E2 ESPNL FAM124B FARP2 FBXO36 GAL3ST2 GBX2 GIGYF2 GPC1 GPR35 GPR55 HDAC4 HDLBP HES6 HJURP HTR2B IFT54 ILKAP ING5 INPP5D IRS1 ITM2C KCNJ13 KIF1A KLHL30 LRRFIP1 MAB21L4 MFF MLPH MTERF4 NDUFA10 NEU2 NEU4 NGEF NMUR1 NPPC NUCLEOLIN NYAP2 OR6B2 OR6B3 OTOS PASK PDCD1 PDE6D PER2 PID1 PPP1R7 PRLH PRR21 PSMD1 PTMA RAB17 RAMP1 RBM44 RHBDD1 RNPEPL1 RTP5 SAG SCLY SERPINE2 SH3BP4 SLC16A14 SLC19A3 SNED1 SNORC SP100 SP110 SP140 SP140L SPATA3 SPHKAP SPP2 STK25 TEX44 THAP4 TIGD1 TM4SF20 TRIP12 TRPM8 TWIST2 UBE2F UGT1A1 UGT1A10 UGT1A3 UGT1A4 UGT1A5 UGT1A6 UGT1A7 UGT1A8 UGT1A9 USP40

Column: NIHMS393293-supplement-3.xls-LumA_amplifications-5q11_2; NIHMS393293-supplement-3.xls-LumB_amplifications-5q12_1; NIHMS393293-supplement-3.xls-LumA_deletions-5q11_2; NIHMS393293-supplement-3.xls-LumB_deletions-5q12_1
Genes (144): ACOT12 ACTBL2 ADAMTS6 AGGF1 ANKRA2 ANKRD31 ANKRD34B ANKRD55 AP3B1 ARHGEF28 ARL15 ARSB ATG10 BDP1 BHMT BHMT2 BTF3 CARTPT CCDC125 CCNB1 CCNO CD180 CDC20B CDK7 CENPH CENPK CERT1 CKMT2 CMYA5 CRHBP CWC27 DDX4 DEPDC1B DHFR DHX29 DIMT1 DMGDH ELOVL7 EMB ENC1 ERBIN ERCC8 ESM1 F2R F2RL1 F2RL2 FAM151B FAM169A FCHO2 FOXD1 FST GAPT GCNT4 GFM2 GPBP1 GPX8 GTF2H2 GTF2H2C GZMA GZMK HCN1 HEXB HMGCR HOMER1 HSPB3 HTR1A IL31RA IL6ST IPO11 IQGAP2 ISL1 ITGA1 ITGA2 JMY KGD4 KIF2A LHFPL2 LRRC70 MAP1B MAP3K1 MARVELD2 MAST4 MCCC2 MIER3 MOCS2 MRPS27 MRPS30 MSH3 MTREX MTX3 NAIP NDUFAF2 NDUFS4 NLN NSA2 OCLN OTP PARP8 PDE4D PDE8B PELO PIK3R1 PLK2 PLPP1 POC5 POLK PPWD1 PTCD2 RAB3C RAD17 RASGRF2 RGS7BP RNF180 S100Z SCAMP1 SERINC5 SETD9 SGTB SLC30A5 SLC38A9 SMIM15 SMN1 SNX18 SPZ1 SREK1 SREK1IP1 SSBP2 SV2C TAF9 TBCA TENT2 THBS4 TMEM171 TMEM174 TNPO1 TRAPPC13 TRIM23 UTP15 WDR41 ZBED3 ZCCHC9 ZFYVE16 ZNF366 ZSWIM6

Column: NIHMS393293-supplement-3.xls-LumA_amplifications-6p24_3; NIHMS393293-supplement-3.xls-LumA_deletions-6p24_3
Genes (62): ADTRP BLOC1S5 BMP6 BPHL C6orf52 CAGE1 CDYL DSP DUSP22 ECI2 EDN1 EEF1E1 ELOVL2 ERVFRD-1 EXOC2 F13A1 FAM217A FAM50B FARS2 FOXC1 FOXF2 FOXQ1 GCM2 GCNT2 GMDS HIVEP1 HUS1B IRF4 LY86 LYRM4 MAK MYLK4 NEDD9 NQO2 NRN1 PAK1IP1 PHACTR1 PPP1R3G PRP4K PSMG4 PXDC1 RIOK1 RIPK1 RPP40 RREB1 SERPINB1 SERPINB6 SERPINB9 SLC22A23 SLC35B3 SNRNP48 SSR1 SYCP2L TBC1D7 TFAP2A TMEM14B TMEM14C TMEM170B TUBB2A TUBB2B TXNDC5 WRNIP1

Column: NIHMS393293-supplement-3.xls-LumA_amplifications-16q24_2; NIHMS393293-supplement-3.xls-LumA_deletions-16q24_2
Genes (251): AARS1 ACD ACSF3 ADAD2 ADAMTS18 ADAT1 AGRP ANKRD11 AP1G1 APRT ATMIN ATP2C2 ATP6V0D1 ATXN1L B3GNT9 BANP BCAR1 BCO1 BEAN1 C16orf46 C16orf86 CA5A CA7 CALB2 CARMIL2 CBFA2T3 CBFB CDH1 CDH11 CDH13 CDH15 CDH16 CDH3 CDH5 CDK10 CDT1 CDYL2 CENPN CENPT CES2 CES3 CES4A CFDP1 CHMP1A CHST4 CHST5 CHST6 CHTF8 CIAO2B CIBAR2 CKLF CLEC18A CLEC18B CLEC18C CLEC3A CLMB CMC2 CMIP CMTM1 CMTM2 CMTM3 CMTM4 CMTR2 CNTNAP4 COG4 COG8 COTL1 COX4I1 CPNE7 CRISPLD2 CTCF CTRB1 CTRB2 CTRL CTU2 CYB5B CYBA DBNDD1 DDX19A DDX19B DDX28 DEF8 DHODH DHX38 DNAAF1 DPEP1 DPEP2 DPEP3 DRC4 DUS2 DYNC1LI2 DYNLRB2 E2F4 EDC4 ELMO3 EMC8 ENKD1 ESRP2 EXOC3L1 EXOSC6 FA2H FANCA FBXL8 FBXO31 FCSK FHOD1 FOXC2 FOXF1 FOXL1 GABARAPL2 GALNS GAN GCSH GFOD2 GINS2 GLG1 GSE1 HAS3 HP HPR HSBP1 HSD11B2 HSD17B2 HSDL1 HSF4 HYDIN IL17C IL34 IRF8 JPH3 KARS1 KCNG4 KCTD19 KIAA0513 KLHDC4 KLHL36 LCAT LDHD LRRC36 MAF MAP1LC3B MARVELD3 MATCAP1 MBTPS1 MC1R MEAK7 MLKL MLYCD MON1B MPHOSPH6 MTHFSD MTSS2 MVD NAE1 NECAB2 NFAT5 NFATC3 NIP7 NOB1 NOL3 NQO1 NRN1L NUDT7 NUTF2 OSGIN1 PABPN1L PARD6A PDF PDP2 PDPR PHAF1 PHLPP2 PIEZO1 PKD1L2 PKD1L3 PLA2G15 PLCG2 PLEKHG4 PMFBP1 PRDM7 PRMT7 PSKH1 PSMB10 PSMD7 RANBP10 RFWD3 RIPOR1 RNF166 RPL13 RRAD SDR42E1 SF3B3 SLC12A4 SLC38A8 SLC7A5 SLC7A6 SLC7A6OS SLC9A5 SMPD3 SNAI3 SNTB2 SPATA2L SPATA33 SPG7 SPIRE2 ST3GAL2 SYCE1L TAF1C TANGO6 TAT TCF25 TERB1 TERF2 TERF2IP THAP11 TK2 TMED6 TMEM170A TMEM208 TMEM231 TPPP3 TRADD TRAPPC2L TSNAXIP1 TUBB3 TXNL4B USP10 UTP4 VAC14 VAT1L VPS4A VPS9D1 WDR59 WFDC1 WWOX WWP2 ZC3H18 ZCCHC14 ZDHHC1 ZDHHC7 ZFHX3 ZFP1 ZFP90 ZFPM1 ZNF19 ZNF23 ZNF276 ZNF469 ZNF778 ZNF821 ZNRF1

Column: NIHMS393293-supplement-3.xls-LumA_amplifications-18q23; NIHMS393293-supplement-3.xls-LumA_deletions-18q23
Genes (61): ADNP2 ATP9B BCL2 CBLN2 CCBE1 CCDC102B CD226 CDH19 CDH20 CDH7 CNDP1 CNDP2 CTDP1 CYB5A DIPK1C DOK6 DSEL FBXO15 GALR1 HMSD HSBP1L1 KCNG2 KDSR LMAN1 MBP MC4R NETO1 NFATC1 PARD6G PHLPP1 PIGN PMAIP1 PTGR3 RBFA RELCH RNF152 RTTN SALL3 SERPINB10 SERPINB11 SERPINB12 SERPINB13 SERPINB2 SERPINB3 SERPINB4 SERPINB5 SERPINB7 SERPINB8 SLC66A2 SMIM21 SOCS6 TIMM21 TMX3 TNFRSF11A TSHZ1 TXNL4A VPS4B ZCCHC2 ZNF236 ZNF407 ZNF516

Column: NIHMS393293-supplement-3.xls-LumA_amplifications-4q35_2; NIHMS393293-supplement-3.xls-LumA_deletions-4q35_2
Genes (306): AADAT ABCE1 ABHD18 ACSL1 ADAD1 ADAM29 ADH1A ADH1B ADH1C ADH4 ADH5 ADH6 ADH7 AFG2A AGA AIMP1 ALPK1 ANAPC10 ANK2 ANKRD37 ANKRD50 ANXA10 ANXA5 AP1AR ARFIP1 ARHGAP10 ARHGEF38 ARLN ARSJ ASB5 ASIC5 ATOH1 BANK1 BBS12 BBS7 BDH2 BLTP1 BMPR1B C4orf17 C4orf33 C4orf46 C4orf51 CAMK2D CASP3 CASP6 CBR4 CCDC110 CCNA2 CCSER1 CDKN2AIP CENPE CENPU CEP44 CFAP96 CFAP97 CFI CISD2 CLCN3 CLDN22 CLGN COL25A1 CPE CTSO CXXC4 CYP2U1 CYP4V2 DAPP1 DCHS2 DCLK2 DCTD DDIT4L DDX60 DDX60L DKK2 DNAJB14 EDNRA EGF EIF4E ELF2 ELMOD2 ELOVL6 EMCN ENPEP ENPP6 ETFDH ETNPPL EXOSC9 F11 FABP2 FAM13A FAM149A FAM241A FAT1 FAT4 FBXO8 FBXW7 FGA FGB FGF2 FGG FHDC1 FHIP1A FNIP2 FRG1 FRG2 FSTL5 GAB1 GALNT7 GALNTL6 GAR1 GASK1B GATB GK3 GLRA3 GLRB GPM6A GPRIN3 GRIA2 GRID2 GSTCD GUCY1A1 GUCY1B1 GYPA GYPB GYPE H2AZ1 HADH HAND2 HELT HHIP HMGB2 HPF1 HPGD HPGDS HSPA4L IL15 IL2 IL21 ING2 INPP4B INTS12 INTU IRF2 JADE1 KLHL2 KLKB1 LAMTOR3 LARP1B LARP7 LEF1 LRAT LRBA LRIT3 LRP2BP LSM6 MAB21L2 MAD2L1 MAML3 MANBA MAP9 MCUB METAP1 METTL14 MFAP3L MFSD8 MGARP MGST2 MMAA MMRN1 MND1 MSMO1 MTNR1A MTTP MYOZ2 NAA15 NAF1 NDNF NDST3 NDST4 NDUFC1 NEIL3 NEK1 NEUROG2 NFKB1 NOAZFP NOCT NPNT NPY1R NPY2R NPY5R NR3C2 NUDT6 OSTC OTUD4 PABPC4L PALLD PAPSS1 PCDH10 PCDH18 PDE5A PDGFC PDHA2 PDLIM3 PDLIM5 PGRMC2 PITX2 PLA2G12A PLK4 PLRG1 POU4F2 PPA2 PPID PPP3CA PRDM5 PRIMPOL PRMT9 PRSS12 PRSS48 QRFPR RAB33B RAP1GDS1 RAPGEF2 RBM46 RNF150 RNF175 RPL34 RPS3A RRH RWDD4 RXFP1 SAP30 SCLT1 SCOC SCRG1 SEC24B SEC24D SETD7 SFRP2 SGMS2 SH3D19 SH3RF1 SLC10A7 SLC25A31 SLC25A4 SLC39A8 SLC7A11 SLC9B1 SLC9B2 SMAD1 SMARCA5 SMARCAD1 SMIM43 SNCA SNX25 SORBS2 SPATA4 SPCS3 SPMIP2 SPOCK3 SPRY1 STOX2 STPG2 SYNPO2 TACR3 TBC1D9 TBCK TDO2 TET2 TIFA TIGD2 TIGD4 TKTL2 TLL1 TLR2 TLR3 TMA16 TMEM131L TMEM144 TMEM154 TMEM184C TMEM192 TNIP3 TRAM1L1 TRAPPC11 TRIM2 TRIM60 TRIM61 TRIML1 TRIML2 TRMT10A TRPC3 TSPAN5 TTC29 UBE2D3 UCP1 UFSP2 UGT8 UNC5C USP38 USP53 VEGFC WDR17 WWC2 ZFP42 ZGRF1 ZNF827
